Source: Rummagene, which extracts columns of genes from supplementary tables. Genes are given as human symbols even where the study used another organism, and not in the table's order.

Genes (18): ABL1, ADA, AKR1C1, AKT1, ALK, ASIC1, AURKB, BRD4, CLK1, FFAR2, FGF1, HSD11B1, LCK, LYN, MAPK14, PLK1, PPARD, PRKCE
Column: 41592_2024_2241_MOESM1_ESM.pdf-7-Unnamed_2; 41592_2024_2241_MOESM1_ESM.pdf-8-Unnamed_2

Genes (17): AKR1B1, AKR1C1, AURKB, CA14, CACNG1, CDC25A, CDK2, DCK, FGF1, KCNH7, LPAR1, PLK1, PTGIS, SLC7A11, SLCO2B1, TNF, TNNC1
Column: 41592_2024_2241_MOESM1_ESM.pdf-9-Unnamed_2; 41592_2024_2241_MOESM1_ESM.pdf-10-Unnamed_2

Genes (160): ABL1, ADA, ADH1C, ADORA2A, ADRA2B, AGER, AKR1B1, AKR1C1, AKT1, ALDH2, ALK, ANXA1, ASIC1, ATM, ATP5F1D, AURKB, AVPR1A, BAX, BRAF, BRD4, BTK, CA14, CA5A, CACNA2D3, CACNB4, CACNG1, CASP3, CATSPER4, CCND1, CCR1, CDC25A, CDK2, CDK4, CDK7, CDK9, CHEK2, CHRM2, CHRM3, CLK1, COMT, CSF1R, CSK, CTSG, CYP1A2, CYP2A6, CYP3A4, DCK, DDR2, DHH, DNMT3A, DYRK1B, EDNRB, ELANE, ERBB2, EZH2, F10, FFAR2, FFAR4, FGF1, FLT3, FOXM1, FPR1, GAA, GABRB2, GHSR, GJB4, GLRA3, GPR119, GPR55, GRIN2A, GUCY1B1, HBB, HCK, HDAC3, HDAC6, HIF1A, HPGDS, HRH4, HSD11B1, HSP90AA1, HSP90AB1, HTR2C, HTR3A, ICAM1, IGF1R, IL1B, IMPDH1, ITGB2, JAK1, KCNH7, KCNJ1, KCNK1, KCNMA1, KCNN1, KCNN4, KCNQ2, KCTD16, KDR, KRAS, LCK, LPAR1, LYN, MAPK14, MAPK8, MET, MME, MMP2, NAMPT, NTRK1, OPRL1, OPRM1, P2RY12, P3H1, PAK1, PAK4, PARP3, PDE3A, PDE4D, PDE7A, PDPK1, PIK3CG, PLA2G1B, PLD1, PLK1, PNLIP, PORCN, PPARD, PPAT, PRKCB, PRKCE, PTGIR, PTGIS, PTK2B, PTPN2, RET, RGS4, RNASE1, RPL23A, RPL3, S100B, S1PR1, S1PR2, S1PR4, SCNN1G, SIRT2, SLC29A1, SLC7A11, SLCO2B1, SSTR2, TBXAS1, TGFBR1, TGM2, TNF, TNNC1, TUBB, TUBB3, TUBB4B, UGT1A9, USP1, VEGFA
Column: 41592_2024_2241_MOESM4_ESM.csv--Gene; 41592_2024_2241_MOESM6_ESM.xlsx-Figure_5a_source-Metadata_matching_target; 41592_2024_2241_MOESM6_ESM.xlsx-Figure_5b_source-Metadata_matching_target

Genes (416): ABCB11, ABCC8, ABL1, ADA, ADAM28, ADH1C, ADORA1, ADORA2A, ADRA1A, ADRA1B, ADRA1D, ADRA2A, ADRA2B, ADRA2C, AGER, AHR, AKR1B1, AKR1C1, AKT1, ALDH2, ALK, ALOX5, ANG, ANO1, ANXA1, ASIC1, ASIC2, ASIC3, ATM, ATP2C1, ATP5F1D, AURKA, AURKB, AURKC, AVPR1A, BAX, BCR, BRAF, BRD4, BTK, CA1, CA12, CA14, CA2, CA4, CA5A, CA6, CA7, CA9, CACNA1A, CACNA1B, CACNA1C, CACNA1D, CACNA1F, CACNA1G, CACNA1H, CACNA1I, CACNA1S, CACNA2D1, CACNA2D2, CACNA2D3, CACNB1, CACNB2, CACNB3, CACNB4, CACNG1, CALM1, CASP3, CATSPER1, CATSPER2, CATSPER3, CATSPER4, CCND1, CCR1, CDC25A, CDC25B, CDK1, CDK2, CDK4, CDK5, CDK6, CDK7, CDK9, CFTR, CHEK1, CHEK2, CHRM1, CHRM2, CHRM3, CHRM4, CHRM5, CHRNA2, CHUK, CLK1, CNR1, COMT, CSF1R, CSK, CTSG, CYP19A1, CYP1A2, CYP2A6, CYP2B6, CYP2C9, CYP2D6, CYP3A4, CYP3A5, DCK, DDR2, DHH, DRD1, DRD2, DRD3, DRD4, DRD5, DYRK1A, DYRK1B, EDNRB, EGFR, ELANE, ERBB2, ESR1, ESR2, EZH2, F10, FFAR2, FFAR4, FGF1, FGFR1, FGFR2, FGFR3, FLT1, FLT3, FLT4, FOXM1, FPR1, GABRA1, GABRA2, GABRA3, GABRA4, GABRA5, GABRA6, GABRB1, GABRB2, GABRB3, GABRD, GABRE, GABRG1, GABRG2, GABRG3, GABRP, GABRQ, GHSR, GJA1, GJA10, GJA3, GJA4, GJA5, GJA8, GJA9, GJB1, GJB2, GJB3, GJB4, GJB5, GJB6, GJB7, GJC1, GJC2, GJC3, GJD2, GJD3, GJD4, GJE1, GLRA1, GLRA2, GLRA3, GLRB, GPR119, GPR55, GRIA1, GRIN1, GRIN2A, GRIN2B, GRIN3A, GSK3B, GUCY1A1, GUCY1A2, GUCY1B1, HBB, HCK, HDAC1, HDAC2, HDAC3, HDAC6, HDAC8, HIF1A, HPGDS, HRH1, HRH4, HSD11B1, HSP90AA1, HSP90AB1, HTR1A, HTR1B, HTR1D, HTR1E, HTR1F, HTR2A, HTR2B, HTR2C, HTR3A, HTR6, HTR7, ICAM1, IGF1R, IHH, IKBKB, IL1B, IL6, IMPDH1, INSR, ITGB2, JAK1, JAK2, JAK3, KCNA1, KCNA2, KCNA5, KCNA7, KCNB2, KCNH1, KCNH2, KCNH5, KCNH6, KCNH7, KCNJ1, KCNJ11, KCNJ5, KCNK1, KCNK10, KCNK18, KCNK2, KCNK3, KCNK6, KCNK9, KCNMA1, KCNMB1, KCNMB2, KCNMB3, KCNMB4, KCNN1, KCNN2, KCNN3, KCNN4, KCNQ1, KCNQ2, KCNQ3, KCNQ4, KCNQ5, KCTD16, KDR, KIT, LCK, LPAR1, LPAR3, LYN, MAOA, MAOB, MAPK1, MAPK11, MAPK12, MAPK14, MAPK8, MAPK9, MET, MME, MMP12, MMP2, MMP8, MMP9, NAMPT, NOS2, NR0B1, NR1I2, NR3C1, NR3C2, NTRK1, NTRK2, NTRK3, OPRD1, OPRK1, OPRL1, OPRM1, P2RY12, P3H1, P3H2, P3H3, P4HA1, PAK1, PAK4, PARP3, PDE1A, PDE1B, PDE3A, PDE4A, PDE4B, PDE4C, PDE4D, PDE5A, PDGFRA, PDGFRB, PDPK1, PIK3CA, PIK3CG, PKD2L1, PLA2G1B, PLD1, PLK1, PNLIP, PORCN, PPARD, PPAT, PPIA, PPIF, PRKCA, PRKCB, PRKCD, PRKCE, PRKCQ, PRKDC, PTGER1, PTGER2, PTGER3, PTGER4, PTGIR, PTGIS, PTGS1, PTGS2, PTK2B, PTPN1, PTPN11, PTPN2, RAF1, RELA, RET, RGS4, RIPK2, RNASE1, ROCK1, RPL10L, RPL11, RPL13A, RPL15, RPL19, RPL23, RPL23A, RPL26L1, RPL3, RPL37, RPL8, RPS6KB1, RRM1, RRM2, RSL24D1, S100A12, S100A13, S100B, S1PR1, S1PR2, S1PR4, SCNN1A, SCNN1B, SCNN1D, SCNN1G, SGK1, SIRT2, SLC29A1, SLC29A4, SLC7A11, SLCO1B1, SLCO1B3, SLCO2B1, SMO, SNU13, SRC, SSTR1, SSTR2, SSTR3, SSTR5, TBXAS1, TEK, TGFBR1, TGM2, TNF, TNNC1, TRPM2, TUBA1A, TUBA1B, TUBA1C, TUBA3C, TUBA3D, TUBA3E, TUBA4A, TUBB, TUBB1, TUBB2A, TUBB2B, TUBB3, TUBB4A, TUBB4B, TUBB6, TUBB8, TYK2, USP1, VEGFA
Column: 41592_2024_2241_MOESM5_ESM.xlsx-Figure_4b_source-Metadata_matching_target

Genes (157): ABL1, ADA, ADH1C, ADORA2A, ADRA2B, AGER, AKR1B1, AKR1C1, AKT1, ALDH2, ALK, ANXA1, ASIC1, ATM, ATP5F1D, AURKB, AVPR1A, BAX, BRD4, BTK, CA14, CA5A, CACNA2D3, CACNB4, CACNG1, CASP3, CATSPER4, CCND1, CCR1, CDC25A, CDK2, CDK4, CDK7, CDK9, CHEK2, CHRM2, CHRM3, CLK1, COMT, CSF1R, CSK, CTSG, CYP1A2, CYP2A6, CYP3A4, DCK, DDR2, DHH, DNMT3A, DYRK1B, EDNRB, ELANE, ERBB2, EZH2, F10, FFAR2, FFAR4, FGF1, FLT3, FOXM1, FPR1, GAA, GABRB2, GHSR, GJB4, GLRA3, GPR119, GPR55, GRIN2A, HBB, HCK, HDAC3, HIF1A, HPGDS, HRH4, HSD11B1, HSP90AA1, HSP90AB1, HTR2C, HTR3A, ICAM1, IGF1R, IL1B, IMPDH1, ITGB2, JAK1, KCNH7, KCNJ1, KCNK1, KCNMA1, KCNN1, KCNN4, KCNQ2, KCTD16, KDR, KRAS, LCK, LPAR1, LYN, MAPK14, MAPK8, MET, MME, MMP2, NAMPT, NTRK1, OPRL1, OPRM1, P2RY12, P3H1, PAK1, PAK4, PARP3, PDE3A, PDE4D, PDE7A, PDPK1, PIK3CG, PLA2G1B, PLD1, PLK1, PNLIP, PORCN, PPARD, PPAT, PRKCB, PRKCE, PTGIR, PTGIS, PTK2B, PTPN2, RET, RGS4, RNASE1, RPL23A, RPL3, S100B, S1PR1, S1PR2, S1PR4, SCNN1G, SIRT2, SLC29A1, SLC7A11, SLCO2B1, SSTR2, TBXAS1, TGFBR1, TGM2, TNF, TNNC1, TUBB, TUBB3, TUBB4B, UGT1A9, USP1, VEGFA
Column: 41592_2024_2241_MOESM5_ESM.xlsx-Figure_4c_source-Metadata_matching_target

Genes (175): ABL1, ADA, ADH1C, ADORA2A, ADRA2B, AGER, AKR1B1, AKR1C1, AKT1, ALDH2, ALK, ANXA1, ASIC1, ATG5, ATM, ATP5F1D, AURKB, AVPR1A, BAX, BCL2L1, BRAF, BRD4, BTK, CA14, CA5A, CACNA2D3, CACNB4, CACNG1, CASP3, CATSPER4, CCND1, CCR1, CDC25A, CDK2, CDK4, CDK7, CDK9, CFLAR, CHEK2, CHRM2, CHRM3, CLK1, CLOCK, COMT, CSF1R, CSK, CTSG, CYP1A2, CYP2A6, CYP3A4, DCK, DDR2, DHH, DNMT3A, DYRK1B, EDNRB, ELANE, ERBB2, EZH2, F10, FFAR2, FFAR4, FGF1, FLT3, FOXM1, FPR1, GAA, GABRB2, GHSR, GJB4, GLRA3, GPR119, GPR55, GRIN2A, GUCY1B1, HBB, HCK, HDAC3, HDAC6, HIF1A, HIF1AN, HPGDS, HRH4, HSD11B1, HSP90AA1, HSP90AB1, HTR2C, HTR3A, ICAM1, IGF1R, IKBKE, IL1B, IMPDH1, ITGB2, JAK1, KCNH7, KCNJ1, KCNK1, KCNMA1, KCNN1, KCNN4, KCNQ2, KCTD16, KDR, KRAS, LCK, LPAR1, LYN, MAPK13, MAPK14, MAPK8, MAPK9, MET, MME, MMP2, NAMPT, NTRK1, OPRL1, OPRM1, P2RY12, P3H1, PAK1, PAK4, PARP3, PDE3A, PDE4D, PDE7A, PDPK1, PIK3CG, PLA2G1B, PLD1, PLK1, PNLIP, PORCN, PPARD, PPAT, PRKACB, PRKCB, PRKCE, PTGIR, PTGIS, PTK2B, PTPN2, RB1, RET, RGS4, RHEB, RNASE1, RPL23A, RPL3, S100B, S1PR1, S1PR2, S1PR4, SCNN1G, SGK3, SIRT2, SLC29A1, SLC7A11, SLCO2B1, SLIRP, SSTR2, STAT1, TBXAS1, TGFBR1, TGM2, TNF, TNNC1, TUBB, TUBB3, TUBB4B, UGT1A9, USP1, VEGFA, ZBTB24
Column: 41592_2024_2241_MOESM8_ESM.csv--Gene

Paper: PMC11166567
